Paper: PMC10922018
Source: Rummagene, which extracts columns of genes from supplementary tables. Genes are given as human symbols even where the study used another organism, and not in the table's order.

Column: CAM4-13-e7074-s003.docx-0-ABCA12
Genes (19): ABL1 ABL2 ACTR5 AKT1 ALK ANK3 ARID1A ARID2 ASXL1 ATM ATRX BCL2 BCL6 BCOR BIRC3 BRAF CALR CARD11 TNFSF13B

Column: CAM4-13-e7074-s003.docx-0-CBL
Genes (17): CCND1 CCND3 CD101 CDC27 CDK4 CDKN2A CEBPA CHD1 CRBN CREBBP CRLF2 CSF1R CSF3R CUX1 CXCL12 CXCR4 IL3RA

Column: CAM4-13-e7074-s003.docx-0-CYLD
Genes (18): DDB1 DDX18 DDX3X DIS3 DNM2 DNMT1 DNMT3A EBF1 ECT2L EED EGFR EP300 EPHA7 ETV6 EZH2 FAT1 MECOM TENT5C

Column: CAM4-13-e7074-s003.docx-0-FAT4
Genes (18): FBXW7 FGFR3 FLT3 GATA1 GATA2 GATA3 GNAS HMGA2 HMGB1 HRAS ID2 IDH1 IDH2 IL7R IRF4 IRF6 JAK1 JAK2

Column: CAM4-13-e7074-s003.docx-0-JAK3
Genes (17): KDM2B KDM5A KDM6A KIT KMT2A KMT2C KMT2E KRAS LMO1 LMO2 MAP2K1 MDM2 MEF2B MMD2 MN1 MPL MTAP

Column: CAM4-13-e7074-s003.docx-0-MYC
Genes (18): MYD88 MYH11 NF1 NFKB2 NOTCH1 NOTCH2 NPM1 NRAS NT5C2 NUP98 PAX5 PDGFRA PDGFRB PHF6 PICALM PKM PRDM1 PRMT5

Column: CAM4-13-e7074-s003.docx-0-PRPF40B
Genes (19): PTEN PTPN11 RAD21 RB1 RELN RHOA ROS1 RUNX1 RUNX2 SAMHD1 SETBP1 SETD2 SF1 SF3A1 SF3B1 SH2B3 SOCS1 SOX4 SPI1

Column: CAM4-13-e7074-s003.docx-0-SRSF2
Genes (14): STAG1 STAG2 STAT3 SUZ12 SYK TAL1 TCF3 TET1 TET2 TLX3 TNFAIP3 TP53 TRAF3 U2AF1

Column: CAM4-13-e7074-s003.docx-0-UBA2
Genes (6): NSD2 WT1 XBP1 XPO1 ZEB2 ZRSR2
